Paper: PMC3777429
Source: Rummagene, which extracts columns of genes from supplementary tables. Genes are given as human symbols even where the study used another organism, and not in the table's order.

Column: NIHMS447737-supplement-1.doc-0-Unnamed_0
Caption: from CKD and control mice. CKD was associated with upregulation of several inflammatory genes (**Supplemental Table 1**)  Supplemental Table 1. In CKD mice there is a significant upregulation of inflammatory genes and SIRP-α mRNAFold change of mRNA of CKD mice compared to control mice was evaluated by microarray analysis and confirmatory RT-PCR. (n=3)
Genes (13): TREM2 TYROBP TNFSF10 CD68 LGALS3 SPP1 LILRB4 CCR2 BST1 TLR1 TLR5 CSF3R IL18
